Paper: PMC11380298
Gene lists read by software from the paper's tables and supplementary files (Rummagene). Names were converted to human gene symbols, whatever the organism studied; row order is not kept.

Column: jad-101-jad240249.nxml-Table_1-Code
Genes (8): C3, C12orf57, C5, C6, C2, C4A, C7, C9
